Paper: PMC4642938
Source: Rummagene, which extracts columns of genes from supplementary tables. Genes are given as human symbols even where the study used another organism, and not in the table's order.

Column: pcbi.1004590.s026.xlsx-Sheet1-Unnamed_9
Caption: 36 genes having single nucleotide mutations with absolute PRIME score > 0.3 (Fig 7A, **S3 Table**)  SNVs in TCGA breast cancer genomes, in promoters of cancer-related genes and in 20kB around TSS of breast-cancer specific TFs, with significant PRIME (z-score>9.65).(XLSX)  Click here for additional data file
Genes (197): AFDN ALK AR ARID2 ARNT2 ASXL1 ATF1 ATF2 ATF3 ATM B2M BCL10 BCL11A BCL2 BCL6 BCL9 BHLHE40 BRD4 BUB1B C6orf15 CASP8 CCDC144A CEBPA CEBPB CHEK2 CIC CIITA CMAS CTCFL CTSG DAXX DDB2 DDX10 E2F1 E2F4 EBF1 EIF4A2 ELF1 ELF3 ERBB2 ERCC2 ERG ESR1 ESRRA ESRRG ETS1 ETS2 ETV1 ETV4 ETV5 ETV6 FLI1 FOSL1 FOSL2 FOXA1 FOXM1 FOXO3 FOXP1 FOXP3 GATA1 GATA2 GATA3 GLI1 GLI2 H3C2 H4C9 HAX1 HERPUD1 HIF1A HLA-A HLA-B HMGA1 HMGA2 HOXA9 HOXC11 HOXD11 ING1 IRF1 IRF7 JAZF1 KLF4 KLK2 LCK LEF1 LMO1 LRRK2 MAGEL2 MAP3K7 MDC1 MECOM MEIS1 MITF MLF1 MLLT10 MUTYH MYB MYBL2 MYC NAV3 NCOA1 NCOA2 NCOA3 NCOR1 NCOR2 NEDD4L NF2 NFATC2 NFATC4 NFIB NFKB1 NFKB2 NOBOX NR3C1 NR3C2 NR5A2 NSD3 OLIG2 PAX5 PAX6 PAX9 PBRM1 PBX1 PDE4DIP PDGFB PER1 PML PMS2 POU3F1 POU5F1 PPARA PPARD PRDM1 PRDM14 PSEN1 RARA RARB RB1 RBMX RELA RMI2 RPL10 RPL5 RUNX1 RUNX2 RUNX3 RXRA RXRB SBDS SDHC SF3B1 SGK1 SMAD3 SMAD4 SMAD7 SMARCA4 SMC3 SNAI1 SNAI2 SOX17 SOX5 SOX7 SOX9 SP1 SSX1 STAT1 STAT5A STAT6 TAF1 TAF15 TAL2 TBP TBX3 TCF4 TEAD1 TEAD3 TEAD4 TGIF1 THRAP3 TP53 TP73 TPM3 TRIM7 TSC2 TSHR TSHZ2 TSHZ3 TUBA1A TWIST2 U2AF1 UGT1A7 XPO1 YWHAE ZEB2 ZFHX3 ZNF132 ZNF844 ZNF91

Column: pcbi.1004590.s026.xlsx-Sheet1-Unnamed_11; pcbi.1004590.s028.xlsx-Sheet1-Number_of_used_features_for_each_model; pcbi.1004590.s029.xlsx-Sheet1-PRIME_score_threshold_for_each_model_based_on_insertion_generating_TAL1_enhancer_in_MOLT-3_cell_line
Genes (41): ATF2 BATF CEBPB E2F1 E2F4 E2F7 ESR1 ESRRA FOSL1 FOXA1 FOXM1 GABPA GLI3 HNF4A IRF1 JUNB JUND KLF5 MYBL2 MYC NANOG NFE2L2 NFKB1 PAX5 POU2F2 POU5F1 SIX5 SPI1 SRF STAT1 STAT2 STAT3 STAT5A TAF1 TAL1 TCF12 TFDP1 THAP1 TP53 YY1 ZEB1

Column: pcbi.1004590.s027.xlsx-Sheet1-Unnamed_7
Caption: MYB-TAL1 gain, we found an additional 91 SNVs and 11 insertions with high impact (**S4 Table**)  Small insertions in TCGA breast cancer genomes, in promoters of cancer-related genes, and in 10kb upstream of breast-cancer specific TFs, with high absolute PRIME score (z-score>14.00).(XLSX)  Click here for additional data file
Genes (32): CBFA2T3 ETV1 FOXA1 GSTP1 HES1 IRF1 LEF1 MECOM METTL14 MYB MYC NFIB NFKB1 NLGN2 NR3C1 OLIG2 PAX9 PDGFRB PER1 POU5F1 RARB RUNX3 SMAD3 SMAD4 SMARCE1 SMC1A SOX5 SOX9 TIMELESS TSHR TSHZ2 WT1

Column: pcbi.1004590.s027.xlsx-Sheet1-Unnamed_8
Genes (30): ATF2 BATF E2F4 E2F7 ESR1 ESRRA FOXA1 FOXM1 GLI3 HNF4A IRF1 JUNB JUND MYBL2 NANOG NFE2L2 NFKB1 PAX5 POU5F1 SIX5 SPI1 STAT1 STAT2 STAT3 STAT5A TAL1 TFDP1 THAP1 TP53 YY1

Column: pcbi.1004590.s024.xlsx-Sheet1-Number_of_training_CRMs_for_each_model; pcbi.1004590.s025.xlsx-Sheet1-AuPR_and_AuROC_for_M0_Mk_M1_M2_M3
Caption: size of the training sets ranges between 6 (POU5F1) and 3901 (YY1) positive samples (**S1 Table**)  Number of training CRMs for each TF.(XLSX)  Click here for additional data file
Genes (42): ATF2 BATF CEBPB E2F1 E2F4 E2F7 ESR1 ESRRA FOSL1 FOXA1 FOXM1 GABPA GLI3 HNF4A IRF1 JUNB JUND KLF5 MYBL2 MYC NANOG NFE2L2 NFKB1 PAX5 POU2F2 POU5F1 SIX5 SPI1 SRF STAT1 STAT2 STAT3 STAT5A TAF1 TAL1 TCF12 TF TFDP1 THAP1 TP53 YY1 ZEB1
